Paper: PMC13673830
Gene lists read by software from the paper's tables and supplementary files (Rummagene). Names were converted to human gene symbols, whatever the organism studied; row order is not kept.

Column: v1.xml-Table_1-O-GlcNAcylation_key_enzymes
Genes (10): PFKM, ACLY, CD36, PKM, PGK1, ENO1, PFKFB3, PRPS1, FASN, ACSL4
